Paper: PMC8831562
Gene lists read by software from the paper's tables and supplementary files (Rummagene). Names were converted to human gene symbols, whatever the organism studied; row order is not kept.

Column: 41419_2022_Article_4566.nxml--USPs
Caption: this chapter, we summarise the role of USPs in the pathogenesis of IBD (Table **1**)  USPs and pathogenesis of IBDUSP7USP8USP9XUsp22USP25CYLDsCYLDUSP1USP3USP4,USP3, USP5, USP15, USP19, USP39USP40USP44
Genes (9): CYLD, USP1, USP25, USP3, USP40, USP44, USP7, USP8, USP9X
